Paper: PMC12684800
Gene lists read by software from the paper's tables and supplementary files (Rummagene). Names were converted to human gene symbols, whatever the organism studied; row order is not kept.

Column: JAH3-14-e037649.nxml-Table_2-Gene
Genes (6): CTNNA2, CACNB4, EMP1, VASH1, CYP11A1, ST18

Column: JAH3-14-e037649.nxml-Table_3-Gene
Genes (8): SLC41A2, PLEKHH2, ST18, SLC45A3, HDC, GATA2, TTLL9, VASH1

Column: JAH3-14-e037649.nxml-Table_8-Mid_BP_vs_Low_BP_Low_LVMI
Genes (21): CFHR2, PROZ, C4B, FBLN5, LTF, OIT3, CPN1, PF4V1, C1R, SPP2, CALR, HSPA5, SERPINA1, GSN, IGFALS, APOL1, SOD3, ITIH3, C6, QSOX1, SAA1

Column: JAH3-14-e037649.nxml-Table_8-Unnamed_3
Genes (22): PPBP, IGFBP3, PF4, KRT10, CPB2, SOD3, PRG4, HYAL1, CD5L, APOC3, APOA4, JCHAIN, A2M, BTD, MAN1A1, KLKB1, FGG, PF4V1, CTSA, PROZ, IGFALS, RARRES2

Column: JAH3-14-e037649-s004.xlsx-Mid_BP_Vs_NBP_Low_LVMI-Symbol
Genes (220): ETS1, MCF2L, KLHL29, LPP, ABTB2, SMAD3, ZBTB16, MYOF, RUNX1, SASH1, RXRA, NXN, TRAPPC9, PEPD, LOC400499, TBCD, SNX12, KIAA1671, PBX1, SRGAP3, RBFOX3, ADARB2, CSMD1, AHNAK, TTC7A, FGF13, PCDHGA2, PDE10A, RENBP, EHD1, XPNPEP2, IKZF1, HDAC4, SLITRK2, RAB20, DOCK1, ITM2C, FCHO1, GNA12, SDHA, SULT2B1, SH3BP4, XYLT1, FOXP1, NHSL1, SLFN12L, MAMLD1, ARSG, GALNT9, HIVEP3, BCAS1, SMOC2, CAMTA1, CTNNA3, AMZ1, LDLRAD4, PDHA1, COL5A1, C2CD2, CCDC88C, TENM1, SARDH, ZDHHC14, GPR35, MSI2, CALN1, NIBAN1, RPTOR, RAD51B, TBC1D7-LOC100130357, CELSR1, MACROD1, DENND2A, CAMK2G, TMEM255A, HCFC1, FAM120A, DISC1, ZFP92, SHROOM2, IRAK2, TSC22D3, PCDHGA3, MGRN1, DAPK1, DOCK11, NCOR2, TIAM1, DSCAML1, HS6ST2, XXYLT1, JARID2, LITAF, BRD1, IQCJ-SCHIP1, LRP5, DPEP1, TYW1, MAD1L1, RALGDS, CASZ1, GLT1D1, KDM6A, PCDHGA1, MOSPD2, STK10, P2RX3, VAV2, HOXB3, SH3KBP1, STARD8, COL23A1, NUP62, PTK2B, IQSEC1, CHST15, TNFAIP8, NFIC, CACNB2, NHSL2, COTL1, DMD, ADAP1, RBFOX1, GSE1, BCR, TBL1X, SNX29, IL4I1, ERICH1, GPCPD1, PPEF1, ADARB1, RAI1, NFATC1, TSHZ2, RPL36A-HNRNPH2, KAZN, ZNF664-RFLNA, LPIN1, ITIH1, DOCK5, ARMC9, PACSIN2, ABR, SMS, PSD2, WWOX, PTPRN2, RAPGEF1, SORCS2, SLC45A4, ARHGAP6, GAS6, TBC1D16, PCDHGB1, PCCA, MYT1L, APOO, NAV1, ACTR3C, BIN1, SUPT3H, FAM135B, PKNOX2, GNG7, DAGLB, FAT3, HIPK2, STK32C, KIAA0930, CD109, POTEI, NLRC5, RS1, BANP, ITGA9, CHSY1, CTNND2, NFIX, SIGLEC11, ARHGAP25, SCHIP1, IL1RAPL1, ACOX3, TEKT5, IGF1R, TENM3, KALRN, DIAPH2, CLCN4, PRKAG2, MYH9, HOXA3, ALK, MN1, BCOR, LARGE1, STRN4, ANKRD33B, PIP4K2A, UTS2, NHS, IGF2BP1, PHACTR1, ANKRD11, OPCML, SEPTIN6, PRKCA, FLNA, RIN3, RPS6KA2, CIITA, SNTG2, LMTK1, WWC3, KCNIP3, CCDC62, RNF220, SHANK2

Column: JAH3-14-e037649-s004.xlsx-HBP_High_LVMI_vs_NBP_low_LVMI-Symbol
Genes (140): ZNF423, LMTK1, CSMD1, FAM53B, ATG16L2, SH3BP4, MLLT1, PTPRN2, RAD51B, SNX29, PNPLA2, SLC2A9, PCSK5, TRAPPC9, MAP3K15, CACNA1A, ELL, MN1, XIAP, SYN3, XPNPEP2, HTRA3, RXRA, RPS6KA2, D2HGDH, TBC1D22A, RAB31, SH3PXD2A, LRCH1, CSGALNACT1, PRR5-ARHGAP8, SORCS2, NLRC5, NOL4L, ARHGAP6, ASIC2, RAP1GAP2, PDHA1, KIAA0513, CLCN4, ATP8A2, MECP2, PREX1, VAV2, NHSL1, RFTN1, LAMP2, PRKCZ, ANKRD33B, SDK2, PSD3, CARD11, DPEP1, KIRREL3, POTEI, TSHZ2, GPRASP3, CLMN, RIN3, LITAF, AMZ1, COL4A2, RIMBP2, ADARB2, GLT1D1, PTPRD, RAB40C, STARD8, SHANK1, CFAP46, RRBP1, MTIF3, ATP10A, DOCK1, SSUH2, PRKAG2, MAD1L1, ADAP1, SLC45A4, OPCML, DLGAP1, GSE1, EPS15L1, KIF5C, FOXP1, ITGB2, COL9A3, NSMCE1, ETV6, SLCO3A1, CDH13, STK10, GNG7, CMIP, ZDHHC14, PACS2, PACRG, CACNG2, CDKL5, RAI1, BCR, GPHN, SMG6, UBAC2, KLHL29, GRAMD4, PTPRJ, SMAD7, MROH1, STK32C, GAS7, NFIB, PEBP4, PBX1, PDZD4, COTL1, NFATC1, SPPL2B, SEPTIN9, JAKMIP3, CLU, JARID2, ITGAE, ARVCF, PRUNE2, RS1, RPTOR, NEK6, RUNX1, ALK, LRP5, SEPTIN6, CHST11, COL26A1, TBC1D14, TNNI3, SLC9A3, RHOH, PRDM16, ZNF536

Column: JAH3-14-e037649-s004.xlsx-Mid_BP_DEGs-Gene_Name
Genes (10): TBC1D7-LOC100130357, DISC1, CAMK2G, RS1, SIGLEC11, ZDHHC14, NLRC5, LPIN1, STRN4, SMAD3

Column: JAH3-14-e037649-s004.xlsx-High_BP_High_LVMI_DEGs-Gene_Name
Genes (5): PACRG, TNNI3, PEBP4, ZDHHC14, SHANK1

Column: JAH3-14-e037649-s009.xlsx-Mid_BP_Vs_Low_BP_Low_LVMI-Gene_Symbol; JAH3-14-e037649-s009.xlsx-HBP_HighLVMI_Vs_LBP_LowLVMI-Gene_Symbol
Genes (276): PON3, FBLN5, IGFBP5, DEFA1B, F2, C8A, IGFALS, KRT77, QPCT, SOD3, F5, C4BPA, CFHR2, KRT78, FLG2, SERPINA1, B4GALT1, TTR, APOB, HABP2, ECM2, TUBA1A, TUBA4A, KLKB1, HYOU1, KRT13, AFM, ANXA2, PLG, GP5, CFHR5, FCN3, GSDMA, F8, SERPINA10, ANTXR2, HPSE, FGB, CNDP1, CAT, RNASE4, KRT6B, CLEC3B, COL18A1, PLTP, GANAB, ACTB, PCOLCE, HRG, C8B, CETP, MASP2, CFHR1, PZP, PCYOX1, APOC3, ITGB1, CALU, CFH, OAF, APCS, ADAMTS13, SERPINF1, AMBP, ITIH4, INHBE, LCP1, C6, C4B, LRP1, VCP, HBB, MPO, CP, SLPI, ORM2, COLEC11, CCL5, GSN, PF4V1, F13A1, ARG1, SHBG, GC, A1BG, HBA1, MINPP1, ACTA1, BTD, OLFML3, MYH9, SERPINC1, APOH, HPX, RAC1, THBS1, CFHR3, KRT6A, VEGFC, KRT4, KRT2, RELN, FBLN1, HYAL1, FCN2, TGFB1, ANG, OMD, TF, KRT14, VAT1, QSOX1, THBS4, APOD, SERPINA5, DPT, IGFBP1, APOL1, CDH1, SERPINA4, SERPING1, C2, KRT1, PCSK9, PROS1, FGL2, MST1, C4A, S100A9, MAN1A1, APOC4, CLEC11A, LTF, APMAP, FCGBP, LPL, EFEMP1, CD14, PRKCSH, SERPINB3, SERPIND1, SERPINB12, C1R, H1-3, VWF, CAMP, YWHAG, FCN1, SAA2-SAA4, FN1, CTSA, C1QB, ITIH2, ORM1, LOC102723407, VNN1, CD5L, SPARCL1, C1QC, ITLN1, CFI, YWHAZ, LDHA, LPA, ANTXR1, THBS3, ITIH1, APOA2, F10, PROC, TGFBI, HSPG2, YWHAE, APOA5, C4BPB, KRT23, LBP, CFHR4, F9, HSP90B1, APOC1, KRT5, C5, TFPI, APOA4, INHBC, SAA1, MMRN2, APP, FBN1, CRP, GAPDH, F13B, IGLL5, RARRES2, ALB, CFP, AZGP1, IGFBP3, GM2A, PRG4, C9, CCN2, KNG1, AGT, P4HB, ANGPTL3, CFD, KRT17, F7, FGG, FGA, KRT9, APOA1, ADIPOQ, HPR, KRT16, DSC1, NID1, DSP, TLN1, DSG1, C7, CASP14, OGN, SPP2, SERPINA3, LGALS3BP, C1S, VCL, NOTCH3, LEP, APOC2, APOE, CDC42, PON1, CPN2, LYZ, SERPINE2, RNH1, HSPA5, HP, APOM, LTBP1, A2M, ECM1, RBP4, SERPINF2, PRDX2, PPBP, SERPINA6, LCAT, CTSD, F12, FETUB, C8G, OIT3, CALR, VTN, KRT86, CLIC1, SERPINA7, CPN1, SELENOP, C1QA, LUM, CFB, PLA2G7, COMP, GPLD1, BPIFB1, EPX, C3, CCN5, PIGR, CPB2

Column: JAH3-14-e037649-s005.pdf-32-Genes_FPKM
Genes (20): CAP2, GPR3, PRAMEF33, FCN3, GLIS1, CTTNBP2, SLC7A3, ALKAL2, NUDT11, BFSP2, AGMO, AIRE, SAMD12, PCDHB10, FLG, PIERCE2, ADAM33, ST18, PCDHGA9, OPN1SW

Column: JAH3-14-e037649-s005.pdf-33-KIF19
Genes (20): OR1J4, OR1N2, GYPB, EYA2, NHLH1, KRT81, SULT2B1, TOM1L1, RDH12, PZP, SEMA3D, CDC25C, COL27A1, EMP1, CLDN23, BNIP5, TACSTD2, TRPM3, MYBPH, MAG
